Gene lists read by software from the paper's tables and supplementary files (Rummagene). Names were converted to human gene symbols, whatever the organism studied; row order is not kept.

Genes (18): DVL3, DENND11, TBC1D9B, CLN3, B4GALT1, ACP5, SOAT1, HAT1, RHBDF2, PEDS1-UBE2V1, CAPN9, ACTR1B, MOGAT2, UMPS, FOXA1, SNRPA, NOTUM, KIF15
Column: 41598_2020_80627_MOESM7_ESM.xlsx-Smed_Fox_nbh-Human_annotated_orthologs_surrounding_Fox_genes
Caption: Supplementary Information 7

Genes (20): CDC42, MRM2, CERK, CAPN3, SHMT1, OTUD6B, HSPA8, TDG, FHL2, MADD, BCAT1, DGKB, LRIG1, ETS2, ATP2A2, LMBR1L, ABHD14A-ACY1, ILF2, SRCAP, RSPH14
Column: 41598_2020_80627_MOESM7_ESM.xlsx-Smed_Fox_nbh-Unnamed_8
Caption: Supplementary Information 7

Genes (17): CNOT10, LARP1B, FAM135A, RPL8, TIGD1, STARD10, VPS35, GRPEL1, DCPS, ARMC2, DUS1L, HMGCS1, POLR2C, SEH1L, ARIH1, RNF19B, SRP72
Column: 41598_2020_80627_MOESM7_ESM.xlsx-Smed_Fox_nbh-Unnamed_9
Caption: Supplementary Information 7

Genes (20): TRIM3, SMAP1, DNAJC13, ATP6V1A, POLE, SNRNP70, DYSF, MED10, TMEM222, ZDHHC15, LRBA, AGL, WARS1, DYRK2, HORMAD1, NDUFAF7, TEAD4, NFS1, ALDH5A1, ORC1
Column: 41598_2020_80627_MOESM7_ESM.xlsx-Smed_Fox_nbh-Unnamed_10
Caption: Supplementary Information 7

Genes (22): SFT2D2, DTD1, PLA2G15, CLIP1, SEH1L, POLE, TARS3, PCGF2, FDX2, VCL, ZDHHC1, LETM1, RAB3A, SBF2, DHPS, EXOSC10, NR4A2, DHODH, TMEM39A, SYT1, TRPM2, CPSF3
Column: 41598_2020_80627_MOESM7_ESM.xlsx-Smed_Fox_nbh-Unnamed_11
Caption: Supplementary Information 7

Genes (18): KDM5A, DNAH12, EEIG2, PFKFB4, SCAMP3, SLC23A1, LACTB2, LCAT, PRKACA, DNAJC9, FH, ADRA2A, DENND6A, PRKDC, ARHGDIB, ANK1, YWHAB, CACNA1A
Column: 41598_2020_80627_MOESM7_ESM.xlsx-Smed_Fox_nbh-Unnamed_12
Caption: Supplementary Information 7

Genes (27): TEX11, GZMB, FCHO2, SYP, IRF8, ZC3H14, GALR2, DMWD, DOCK7, CNTNAP3C, NR2E1, CTPS1, IRF4, FOXF1, GNA12, KCNK12, PROSER1, GPR85, NKX2-4, FRMD4B, HUS1B, EMC8, PAX9, HEXD, TREML2, DLC1, TAL1
Column: 41598_2020_80627_MOESM7_ESM.xlsx-Smed_Fox_nbh-Human_annotated_genes_surrounding_Fox_genes
Caption: Supplementary Information 7

Genes (26): ANGPTL3, EML5, MITF, ZACN, STIL, FOXQ1, SLFNL1, CYBC1, NKX2-2, FOXF1, CACNA1F, TMEM171, CARD11, TREM1, SLC7A3, GSDMC, SMIM30, NHLRC3, MTHFSD, RSPH6A, COX4I1, MSH6, STXBP6, HUS1B, SLC25A21, SNX3
Column: 41598_2020_80627_MOESM7_ESM.xlsx-Smed_Fox_nbh-Unnamed_15
Caption: Supplementary Information 7

Genes (27): SYMPK, ZNG1E, MTHFSD, PPP1R3A, FBXO11, MDFIC2, SNX12, FOXE3, CCDC22, TTC8, WASHC1, NOVA1, IRF8, TMEM174, ATG4C, MIPOL1, SDK1, SCMH1, NARF, FOXC2, FOXQ1, EXOC7, NCR2, AFG1L, LHFPL6, PAX1, FOXF2
Column: 41598_2020_80627_MOESM7_ESM.xlsx-Smed_Fox_nbh-Unnamed_16
Caption: Supplementary Information 7

Genes (27): FOXD3, FOXF2, FOXL1, FOXK2, FOXN3, FOXA3, FOXD1, FOXK1, FOXA2, FOXO4, FOXC1, FOXD4L4, FOXO6, FOXD2, FOXG1, FOXC2, FOXF1, FOXN2, FOXA1, FOXD4, FOXO1, FOXP1, FOXO3, FOXP3, FOXP4, FOXJ1, FOXP2
Column: 41598_2020_80627_MOESM7_ESM.xlsx-Smed_Fox_nbh-Unnamed_17
Caption: Supplementary Information 7

Genes (26): TRABD2B, RNF157, MTHFSD, GMDS, EIF4E3, IL2RG, TTC6, ZNG1A, FBXO31, AP5Z1, PRKD1, WDR45B, PPP1R3F, FOXC1, MRPS31, ARMC2, IRF2BP1, SSTR4, MDFI, ALG6, BTF3, MDFIC, EDN2, PPP1R21, EFCAB11, FOXL1
Column: 41598_2020_80627_MOESM7_ESM.xlsx-Smed_Fox_nbh-Unnamed_18
Caption: Supplementary Information 7

Genes (27): GMDS, FBXO31, GAGE10, SESN1, TFEB, SSTR1, G2E3, MAP1LC3B, RAB40B, HIVEP3, GPR27, ITGB3BP, SLC5A9, MYPOP, RADIL, DOCK8, TDP1, ANKRA2, TFEC, MYLK4, THBD, ZNF658, SLC25A15, UBALD2, FOXC2, STON1-GTF2A1L, MED12
Column: 41598_2020_80627_MOESM7_ESM.xlsx-Smed_Fox_nbh-Unnamed_19
Caption: Supplementary Information 7

Genes (27): FOXL1, SCFD1, QRICH2, KANK1, SPATA6, FN3KRP, WRNIP1, MAP1LC3B, TES, PGC, NLGN3, PAPOLB, CLEC14A, UTP15, SPATA31A3, PROK2, KCNK13, NANOS2, STON1, MYLK4, EFCAB7, GUCA2B, NXT1, ELF1, GAGE12J, KLHDC4, CEP57L1
Column: 41598_2020_80627_MOESM7_ESM.xlsx-Smed_Fox_nbh-Unnamed_20
Caption: Supplementary Information 7

Genes (45): PAGE3, CXCR5, FKBP4, NANOG, FOXF1, SARM1, IRF8, FCHO2, CNTNAP3C, TONSL, EMC8, SYP, GCNT3, TAL1, SPDL1, PDZK1IP1, HIVEP3, GZMB, RFK, ALKBH2, IRF4, KCNK12, HUS1B, DOCK7, PAX9, DLC1, GPR85, COX4I2, HEXD, NKX2-4, DUSP22, CTPS1, TEX11, NR2E1, GALR2, PROSER1, TSTD2, TREML2, SMYD1, DOCK1, CEP70, FRMD4B, GNA12, DMWD, ZC3H14
Column: 41598_2020_80627_MOESM7_ESM.xlsx-Full_Hsa_nbh-Human_annotated_genes_surrounding_Fox_genes
Caption: Supplementary Information 7

Genes (44): SLC7A3, SLC2A14, TPX2, CACNA1F, RSPH6A, SLC46A1, COX4I1, CYBC1, NHLRC3, STXBP6, TAL1, NRIP2, MAGEH1, SLC25A21, NKX2-2, GCNT1, ANGPTL3, FOXF1, DOCK2, INSYN2A, ZACN, BCL9L, HUS1B, ZFTRAF1, NCBP1, MSH6, EML5, GUCA2B, FAIM, GSDMC, FOXQ1, MTHFSD, TMEM171, GTF2A2, SLFNL1, IRF4, SNX3, UNG, MITF, SMIM30, TREM1, FABP1, CARD11, STIL
Column: 41598_2020_80627_MOESM7_ESM.xlsx-Full_Hsa_nbh-Unnamed_1
Caption: Supplementary Information 7

Genes (45): HUS1B, TEX52, ZNG1E, CCDC22, SLC13A2, FOXQ1, PPP1R3A, MDFIC2, ATG4C, SCMH1, NOVA1, FBXO11, USP51, MIPOL1, THNSL2, UPK2, XPA, LHFPL6, PAX1, MYLK2, KIFC2, MTHFSD, EXOC7, FOXF2, WASHC1, SLC2A3, ACACB, SDK1, NPS, FOXE3, FOXC2, STIL, TMEM174, INSYN2B, TTC8, BNIP2, PRUNE2, GUCA2A, NCR2, PIK3CB, AFG1L, NARF, SYMPK, SNX12, IRF8
Column: 41598_2020_80627_MOESM7_ESM.xlsx-Full_Hsa_nbh-Unnamed_2
Caption: Supplementary Information 7

Genes (45): FOXJ3, FOXO6, FOXB2, FOXP3, FOXD4, FOXH1, FOXF2, FOXN2, FOXC1, FOXJ1, FOXP4, FOXF1, FOXD4L4, FOXO3, FOXM1, FOXN1, FOXE1, FOXL2, FOXA2, FOXK2, FOXP1, FOXS1, FOXN4, FOXD1, FOXO4, FOXK1, FOXE3, FOXC2, FOXI2, FOXD2, FOXI3, FOXI1, FOXP2, FOXL1, FOXD3, FOXA1, FOXR2, FOXG1, FOXQ1, FOXN3, FOXO1, FOXB1, FOXR1, FOXJ2, FOXA3
Column: 41598_2020_80627_MOESM7_ESM.xlsx-Full_Hsa_nbh-Unnamed_3
Caption: Supplementary Information 7

Genes (44): MTHFSD, EIF4E3, MRPS31, EFCAB11, AP5Z1, SPMIP9, PRKD1, PPP1R16A, BTF3, WDR45B, RRAGB, TTC6, EDN2, DUSP15, ALG6, LCP2, FOXF2, MDFI, UNC119, MYO1H, FOXL1, MDFIC, SSTR4, FOXD2, TULP3, ZNG1A, RNF157, CLRN3, PPP1R21, TRMO, IRF2BP1, ANXA2, TRABD2B, GNA14, RIMKLA, FOXC1, FBXO31, IL2RG, C3AR1, PPP1R3F, GMDS, FOXL2NB, ARMC2, RPS25
Column: 41598_2020_80627_MOESM7_ESM.xlsx-Full_Hsa_nbh-Unnamed_4
Caption: Supplementary Information 7

Genes (45): MED12, FOXC1, ZMYND12, KCNIP1, GMDS, TRABD2B, TEAD4, TDP1, KLF8, CLEC4A, TFEC, GAGE10, ZNF658, MYLK4, GNAQ, STON1-GTF2A1L, GPT, RAB40B, TFEB, G2E3, UBALD2, TRAPPC4, SSTR1, GPR27, ICE2, HIVEP3, PTPRE, EIF2AK3, PRR23A, DOCK8, FOXC2, SLC25A15, RADIL, FBXO31, PIGS, TTLL9, SLC5A9, HEMGN, MYPOP, MAP1LC3B, ITGB3BP, KCTD10, THBD, SESN1, ANKRA2
Column: 41598_2020_80627_MOESM7_ESM.xlsx-Full_Hsa_nbh-Unnamed_5
Caption: Supplementary Information 7

Genes (45): MAP1LC3B, SPATA31A3, EFCAB7, CCDC30, CEP78, CLEC14A, WRNIP1, SCFD1, ELF1, PDRG1, NXT1, GUCA2B, PRR23B, UBE3B, RECQL4, STON1, ZNF705A, PGC, TES, NLGN3, KCNMB1, QRICH2, FN3KRP, GMDS, SPATA6, KLHDC4, FOXL1, ALDOC, NANOS2, PAPOLB, TSPAN9, RORA, GAGE12J, SLC5A9, PROK2, UTP15, RPIA, MKI67, ANP32B, CEP57L1, KCNK13, UBQLN2, KANK1, MYLK4, SLC37A4
Column: 41598_2020_80627_MOESM7_ESM.xlsx-Full_Hsa_nbh-Unnamed_6
Caption: Supplementary Information 7

Paper: PMC7859237
